Paper: PMC8574133
Gene lists read by software from the paper's tables and supplementary files (Rummagene). Names were converted to human gene symbols, whatever the organism studied; row order is not kept.

Column: v1.xml-Table_1-UCSC_RefGene_Name
Genes (8): PTPRN, CHCT1, NEUROD1, IRX2, ZNF706, TUBB6, PCDHGA6, KCNK2
